Paper: PMC4339101
Source: Rummagene, which extracts columns of genes from supplementary tables. Genes are given as human symbols even where the study used another organism, and not in the table's order.

Column: v1.xml-Table_1-Property
Genes (5): CCR7 CD44 CD69 ITGAE SELL
